Paper: PMC12564365
Source: Rummagene, which extracts columns of genes from supplementary tables. Genes are given as human symbols even where the study used another organism, and not in the table's order.

Column: insects-16-01019.nxml-Table_1-Abbr
Genes (10): RPL15, ADK, RPS18, RPL7, GAPDH, RPL17, RPS15, RPS8, HSPD1, RPL19

Column: insects-16-01019.nxml-Table_2-Gene_Name
Genes (9): RPS18, RPL15, RPL17, RPL19, RPL7, GAPDH, RPS8, ADK, RPS15
